Paper: PMC12510763
Source: Rummagene, which extracts columns of genes from supplementary tables. Genes are given as human symbols even where the study used another organism, and not in the table's order.

Column: SCI2025-4789882.nxml-Table_1-Gene
Genes (257): ABCA1, ABI3BP, ACKR3, ACTG2, AK5, AKR1C2, AKR1C3, AKR1C4, ALDH1A1, ALDH3A1, ALPL, AMY1A, APBB1IP, APOD, ASS1, BAMBI, BARX1, BEX1, BIRC3, BMP6, C1QTNF1, C1QTNF5, CADM1, CALB2, CAMK2N1, CAV1, CBLN2, CCND2, CD14, CD1C, CD24, CDH10, CDH13, CDKN2B, CEMIP, CFD, CFH, CHURC1, CKB, CLDN1, CLDN11, CNTNAP2, COL11A1, COL14A1, COL4A1, COL4A2, COL7A1, COL8A2, COMP, CPA4, CPE, CPXM2, CRIP2, CRLF1, CRYAB, CTHRC1, CXCL8, CYBRD1, CYGB, CYP1B1, CYP26B1, CYTL1, DCN, DDX3Y, DIO2, DPT, EDNRB, EFEMP1, EFHD1, EGFL6, EIF1AY, ELN, EPAS1, EPB41L3, ERAP2, EYA2, F2RL2, FAM107A, FAM167A, FAM43A, FBLN2, FBLN5, FBN2, FBXO32, FGFR3, FGL2, FMOD, FNDC1, FOXQ1, FZD4, FZD6, GAS1, GAS6, GDF10, GLDN, GLRX, GOLIM4, GPC3, GPC4, GREM1, HAPLN1, HAS2, HBEGF, HMCN1, HMOX1, HPCAL1, HSPB6, HSPB7, HSPB8, IFITM1, IGFBP2, IGFBP3, IGFBP5, IL11, INA, ISLR, ITGA3, ITPKA, KAZALD1, KBTBD11, KCNK2, KCTD12, KIF20A, KRT34, KYNU, LAMA4, LGMN, LIMCH1, LOXL3, LRIG1, LRRN3, LUM, LYN, LYPD1, MAB21L2, MEGF6, MEIS2, MFAP5, MGP, MGST2, MMP1, MMP10, MMP3, MN1, MOXD1, MTSS1, MX1, NBL1, NDN, NETO2, NFE2L3, NGEF, NLGN4Y, NMB, NOTCH3, NPTX1, NPTX2, NR5A2, OGN, OLFML1, OLFML2A, OMD, OSR1, OXTR, PAG1, PALM, PAMR1, PAPPA, PCDH18, PCDHB2, PCOLCE2, PDE5A, PDGFRL, PEAR1, PENK, PI16, PITX1, PLAC9, PLOD2, PLPP3, PLPPR4, POTEM, PPP1R14A, PPP1R3C, PRKAR1A, PRPS1, PRSS35, PRUNE2, PSG5, PSG6, PTGFRN, PTGIS, PTGS1, PTGS2, PTX3, QPCT, RARRES2, RASD1, RBP1, RDH10, RECK, RGS2, RGS4, ROBO2, RPS4Y1, RPS4Y2, RSPO2, S100A16, SCARA5, SCRG1, SELENOP, SERPINA3, SERPING1, SFRP1, SFRP2, SFRP4, SGCD, SIT1, SLC14A1, SLC16A3, SLC16A6, SLC40A1, SLC4A4, SLC7A8, SLIT3, SOD3, SOX8, SOX9, SPON1, SPON2, SPRY1, SRGN, STC1, SUSD2, SVIL, TFAP2A, TGFB3, THBS4, THRA, TIMP3, TMEM132B, TMEM158, TMEM200A, TMTC1, TNC, TNFAIP6, TSPAN13, TSPAN8, TUBB2B, UCHL1, UHRF1, VCAM1, VCAN, WDR41, WFDC1, ZNF503, ZNF521
